Paper: PMC9207465
Source: Rummagene, which extracts columns of genes from supplementary tables. Genes are given as human symbols even where the study used another organism, and not in the table's order.

Column: fgene-13-921925.nxml--Gene
Caption: threshold of 0.05, we observed 57 genes with potential pathogenicity as candidate PDA-associated genes (**Table 3**)  Gene filtering based on Burden analysisASIC3CFAP45CYP21A2EVI5HIPK1HLA-DRB1HLA-DRB5KRT39LRRC4CMAP3K10NPIPA1NPIPB5POTEESLC9B1SLX4SOX8TBC1D3FTCAF2USP17L11USP17L17USP17L18USP17L2USP17L20VARSZNF717
Genes (25): TCAF2, NPIPA1, USP17L2, SOX8, MAP3K10, CFAP45, KRT39, USP17L20, ZNF717, ASIC3, HLA-DRB1, USP17L11, VARS1, SLC9B1, TBC1D3F, CYP21A2, NPIPB5, EVI5, LRRC4C, USP17L17, HLA-DRB5, POTEE, USP17L18, SLX4, HIPK1

Column: Table1.xlsx-Sheet1-List_1
Caption: Click here for additional data file
Genes (138): KIF23, PARP4, WDR54, CSPG4, CD8A, FLT1, TBX20, MEGF8, USP45, NOS2, SNTG2, EGR1, ISL1, ACVRL1, SLC1A3, NUS1, AQP5, CEP250, TBCE, MELK, PRSS16, SYNGR2, CRABP1, B2M, FAS, HOXA3, HAND2, IL22RA2, TMEM260, WWTR1, PCYT1A, MTR, HMOX1, CDH17, SMAD9, TRIM49B, CYSLTR2, MYL7, CDK15, PDE3A, SHOX2, PLXNA2, HCN4, ATM, PTK2B, BNC2, NOS3, HHLA2, GABRP, NRP1, TAS2R39, PDPN, CD80, DNAI3, CD1E, TMEM239, ANGPT1, CLCNKB, NEDD4L, CORIN, SEMA5B, LRRC36, FGF2, SMG1, SLC22A12, ANKRD1, AOC1, SMAD1, TEP1, RAC3, FGF10, OR5L2, HGF, SELP, KCTD3, OAZ3, NKX2-6, FASTKD1, NODAL, SOX17, ACTA2, ABCA10, FGFR2, COL6A6, LBR, TWIST2, PITX2, SEMA3D, EPHB4, PDE4D, PARS2, WNK4, MERTK, ENG, HIF1A, SGCD, GIT1, VEGFA, SOX10, CTBS, FUCA1, EMCN, MKI67, CFC1, ERN2, TNNT2, FOXF1, IFFO1, POLR3GL, BMPR2, HMMR, CD34, GJA1, FNIP1, KDR, ACBD4, LYVE1, DHX38, GATA4, OR2T2, ANGPT2, SLC35C1, PDGFRA, DIDO1, PCDHA7, TDRD12, TBX3, PTX3, HLTF, LRRC70, FGF8, ZIC3, ADA2, SEMA3C, ATF7IP2, NKX2-5, RBP5, ANKRD6

Column: Table1.xlsx-Sheet1-List_2
Caption: Click here for additional data file
Genes (82): SOD3, BMP4, KCNA2, SALL1, BCOR, TFAP2B, TBX1, HPGD, SMAD3, ACTC1, ACAD9, TRAF6, HAND2, NSD1, EPAS1, F13A1, NKX2-5, LRP4, FLT1, ABCC9, ISL1, BMP10, CACNA1G, NOS3, MYH11, IL1B, G6PC3, PTEN, TRAF1, IGF1, AGTR1, FBN1, STRA6, MYBPC3, NOS2, NRG1, CREBBP, GATA4, PTGER4, STAT1, KCNJ8, MBL2, ZIC3, GJB2, PGPEP1L, PTPN11, CITED2, PTGIS, EP300, ZEB2, GATA6, RBP4, COL3A1, ECHS1, TRAF7, KMT2D, TPM1, EYA4, DHCR7, MEF2C, JAG1, MTHFR, TGFBR1, SLCO2A1, MYH7, CDK10, IGF1R, UBR1, VEGFA, NAA15, TLL1, SEMA3E, CHD7, EDN1, BMPR2, ACTA2, TGFBR2, TBX5, ABCA4, MATR3, FLNA, CYP2C9
